Gene lists read by software from the paper's tables and supplementary files (Rummagene). Names were converted to human gene symbols, whatever the organism studied; row order is not kept.

Genes (10): C12orf57 C2 C3 C4A C5 C6 C7 C9 PLAC8 SUPT20H
Column: fonc-12-941046.nxml--Patient_Code
Caption: histopathological examination. The detailed clinical characteristics of the enrolled fifteen patients are listed in **Table 1**  Summary of clinical information of chordoma tumor samples and classificationC1C2C3C4C5C6C7C8C9C10C11C12C13C14C15

Genes (23): ACIN1 DDX42 HNRNPA1 HNRNPA3 NCBP1 PRPF3 PRPF38A RBM17 RBMX RBMXL1 SART1 SF3A1 SLU7 SNRNP200 SNRNP70 SNW1 SRSF6 SRSF9 THOC2 TRA2A TRA2B U2AF2 USP39
Column: Table_1.xlsx-SuppTable_1-Unnamed_1
Caption: AURA, CDK9, and MOK, siRNA constructs were generated with the target sequences shown in **Table S4**  Click here for additional data file

Genes (208): AAMDC ACLY ACTA1 ACTN2 ADAR AHNAK AHNAK2 ALDOA AMPD2 ANK3 ANKRD2 ANXA2 AP3B1 AP3D1 ARHGAP1 ARPC1B ATL3 ATP2A2 BAG3 BCLAF1 BIN1 CA3 CACNA1S CAD CAMK2G CANX CAPN3 CCAR2 CD44 CFL2 CHP1 CKM CLTA CNOT12 COPA COPB2 COPE CRYAB CTNNB1 CTNND1 CTTN DBNL DES DMD DOCK11 DPYSL2 DTNA EEA1 EEF1A1 EEF1D EML1 EML4 ENO1 EPB41L2 EPB41L3 ESYT2 FBL FBN1 FKBP15 FKBP3 FLII FLNB FLNC GFPT1 GJA1 GSTM2 GYS1 HACD3 HCLS1 HNRNPA1 HNRNPA3 HNRNPUL2 HRC HSPB1 HSPB6 HSPH1 IFI16 IGF2R ILF3 IQGAP1 JUP KHSRP KPNA3 LCP1 LDB3 LMCD1 LMNB1 LTBP1 MACF1 MARS1 MATR3 MDH1 MIF MLIP MPRIP MTDH MYBPC1 MYBPC2 MYH2 MYH4 MYH7 MYL1 MYL2 MYL6B MYO18A MYOM2 MYOM3 MYOZ1 MYOZ2 MYPN NAGK NDRG1 NDRG2 NEB NES NEXN NIBAN2 NME1 NOP58 NUCB1 NUMA1 NUP155 OBSCN P4HB PACSIN3 PADI2 PAFAH1B2 PBDC1 PBXIP1 PDHA1 PDLIM3 PDLIM5 PGAM2 PGM1 PGM3 PGM5 PHKA1 PML PPFIBP1 PPL PRKAB2 PRKAR2A PTPRC PYGM RAB6A RALY RBMX RER1 RPRD1B RRAGC RYR1 SAFB SCAMP2 SEC22B SEC31A SEPTIN2 SEPTIN7 SERPINB1 SF3A1 SH3KBP1 SLC16A3 SNAP23 SNRNP200 SNRNP70 SNTB1 SNX2 SNX3 SPEG SPTAN1 SPTBN1 SRL SSB STAT1 STAT3 STBD1 STX7 SVIL SYNM SYNPO SYNPO2 SYNPO2L TAGLN2 TBC1D15 TCAP TMEM43 TMX1 TNC TNNC1 TNNC2 TNNI1 TNS3 TOR1AIP1 TPD52L2 TPM1 TPM3 TRIM25 TRIM28 TTN UQCRC1 UTRN VAPB VDAC1 VIM VPS26B VPS4B XIRP1 XIRP2 ZC3HAV1
Column: Table_1.xlsx-Supp_Table_2-Unnamed_2
Caption: AURA, CDK9, and MOK, siRNA constructs were generated with the target sequences shown in **Table S4**  Click here for additional data file

Genes (21): ATM AURKA BCKDK CDK12 CDK15 CDK8 CDK9 CDKL5 CLK2 ERBB3 GSK3B HIPK1 HIPK2 HIPK4 MINK1 MOK PLK1 PLK3 PLK4 RPS6KA2 TIE1
Column: Table_1.xlsx-Supp_Table_3-Unnamed_2
Caption: AURA, CDK9, and MOK, siRNA constructs were generated with the target sequences shown in **Table S4**  Click here for additional data file

Paper: PMC9563620
